Source: Rummagene, which extracts columns of genes from supplementary tables. Genes are given as human symbols even where the study used another organism, and not in the table's order.

Genes (508): BTD, TMUB1, TMED5, SFMBT2, IGSF6, SMPD3, SIAH1, FGFR2, RIPK2, NFYB, FUT8, SMOC1, HABP2, CPNE5, PPM1D, OR6A2, TMEM132B, ITGB6, TMEM86A, CTSK, SOX2, PIGY, MCOLN2, XKR9, TXNDC17, POLH, GRB14, SREK1, DBNDD1, CDC50B, ACSS1, C1orf52, SMPDL3A, AMZ1, SHISA3, TBX18, CHD2, LNPK, SLC4A4, PDXK, SALL3, ARX, ZBTB35, TTC9B, TREM1, FOXD1, HS3ST5, ELL, EIF4G2, UHRF2, TMOD1, SPX, GALNT4, DLAT, GLMP, HCAR1, ELOVL4, TAF2, GK2, ABCC1, PLA2G2F, MKLN1, SLC25A28, PDE6A, TRUB1, PHACTR1, BRCA2, GRM7, GAD2, CEP120, NTF3, SLC7A11, FTSJ3, PRX, HLX, EPM2A, MYADM, SPIC, BOLA3, SPTLC1, HAPSTR1, ADAMTS10, PHTF2, NEFL, ETFB, FBLN1, GPR83, IL5, PADI4, GALNTL5, CABS1, ARHGAP21, ARK2N, HSPA8, CDK2AP1, MFSD1, CIMIP1, HTATIP2, AZI2, TENT2, EGFL6, PEX11G, NAB1, UXS1, OLIG3, MCM6, RGS3, VPS4A, SPOPL, FARP1, CFAP20DC, ALS2, CRIP1, ELF3, RXRG, CCIN, TRA2B, DAZ2, SERPINB8, PTPRO, RIC8B, BCAS2, STOM, EDDM3B, ELAC1, SEC13, GABRD, ADGRL2, SAMM50, CDK5RAP3, TTLL2, HTR1D, NR2F1, CLTC, PHACTR2, NDUFAF5, RRAS2, SLC10A2, ENPP4, TRDN, LOXL1, ZNF414, SDK2, LEMD3, KEL, REV3L, GORASP2, RNF144A, NR5A2, SAMD3, CYTH1, LMO4, NDFIP1, KLHL1, C5orf46, NOVA1, SLC6A3, HAAO, HCFC1, PLA2G7, GALNT6, LDHB, PSAT1, MGMT, TEX29, RUNX3, SLA2, CTIF, HMGCR, SLC25A38, STXBP5, FRAT1, LRRTM3, LITAF, CABCOCO1, C1QB, WSCD1, MICOS10, SLC30A1, CLMP, FKBP4, CCN2, KLHL31, PSMD14, CDS1, MRPL14, TUBA3E, BARHL2, ERAP1, WDR35, COBL, ST6GAL2, CCDC175, ADAM28, SPOCK2, ACOX1, TFDP2, AMPH, TNN, DUSP1, CYP46A1, BTAF1, ZFP2, SLCO3A1, TMEM17, WDR3, PRSS16, DMRTB1, NOSTRIN, RASA3, BTG1, SDCCAG8, API5, SLC15A5, ARL6IP5, LIMS1, CAP1, CRIM1, MAFG, CDH8, MED10, ADRA2C, ANKRD6, CSTB, PPP1R14C, BLK, LZTS1, ACRBP, ADRA2A, LRRC8D, SLC30A5, ACP3, NDUFA8, ANKRD44, OSCAR, CLIC6, DNAJC12, SPRED3, PLEKHG1, ZNF322, TGFBR3, H3C6, TSHR, NFIC, PPP3R2, KITLG, TNIP1, EDN3, RASSF8, LAPTM5, NRBP1, HSPH1, B9D2, EBF1, RPS24, CTBP2, SCN10A, ARPP21, PLEKHF2, SEMA6D, HIVEP2, ZBTB44, SBF1, OPTC, DACT2, SULT2A1, ZC3H12D, DMAP1, LEPROT, VTN, WDR82, CMKLR2, AK4, GUCA2A, IL12A, UPK3BL1, SHOX2, CSTF2T, FBXO30, PWWP2B, TECRL, PIGK, SESN3, TRIM71, CNTNAP1, PLIN1, GABRG1, SKIC2, FERMT2, RAB11FIP4, ROBO3, DIS3L2, HS3ST1, NKD1, CFAP126, VRK1, SHISA7, SGK1, WNT5A, TRPC7, RWDD1, GHSR, CDH2, CAPN12, FBXO42, TANC1, GRIK4, EFCAB9, PITPNB, LHFPL5, NR1I2, GRK5, TMBIM1, EYA3, WSB2, CNTN5, EFCC1, HIGD1A, NPM1, TEKT3, PDCD10, STK35, MVB12B, PTP4A3, GLMN, PLXND1, FST, SPESP1, GNA12, ACBD5, ST8SIA1, MOCS2, LIFR, DCAKD, DAPK1, KYAT3, SLC14A2, PCK2, PPP4R2, ARHGDIA, CRYGN, UCP1, KANK2, TSN, AMOTL2, GRM3, C1QTNF9B, KCNC2, FXYD1, PTPRR, KBTBD8, CHCHD2, ROR2, ABCC6, PLEKHB2, PTPRG, SLC1A4, MB21D2, NUDT4, TWIST2, ESRRG, MAP1B, MTERF4, LENG8, MFAP5, CTNNB1, CIMAP1C, SIX2, WASHC1, TMEM130, FAM228A, ARHGEF16, TMTC3, KCNMB1, UQCC4, SYT8, TBX3, H4C11, RUNX2, NUPR1, TOMM20, MAGEB3, KCNK13, DOK6, DOCK9, HLA-DQB1, ARL6, POMC, ABCC12, CCNK, TBCA, SNX2, GFOD1, NRG1, RUNX1, NGF, PARD6B, ARHGAP26, NEUROG1, TAS1R1, DEPDC1B, MRPS23, NXN, TMEM178A, SPHKAP, SLC9A1, SOBP, ZNF217, KLHDC9, ATG7, LARS1, PTPRU, PCDH17, FOXO3, IARS1, HSD17B7, RND1, MAB21L3, FOSL2, UBAC1, CREB3L1, SERTAD2, SELE, PDPK1, NUDT3, CACNA1B, MAX, CCER1, PRKD1, FBXO11, FAF1, TRPA1, ROR1, SLC30A10, PRDM4, KCNJ2, ZFP64, SMAD7, NACA, SGSM1, SRD5A3, C1orf21, APOBEC4, DHX38, RAB32, NUDT14, CLDN10, EMB, IRS2, TTLL12, RCAN2, PRR16, LLPH, MXI1, PLS3, C1QL2, KIF21B, ZAR1, KHDRBS3, FABP1, IRX4, VEPH1, CHRAC1, TTC9, CEACAM1, OPCML, PLAC8, FLT3, ST8SIA4, HEY1, NUDT12, FAM204A, MYL9, PER1, DDAH1, COPB1, P4HB, SLC1A1, LRFN5, HSPA5, THBS4, BHLHE22, SPOCK1, UVSSA, NIPA2, CUL1, KIAA0513, BID, LIN28A, FBN1, MAML3, CD47, DYNLT5, CXCR4, EFHC1, IER2, TEX26, SLC29A3, C15orf61, HES1, AAR2, SPINK13, LHB, NREP, UPP1, MRPL36, CDH20, DUSP29
Column: NIHMS796171-supplement-Suppl_Table_3.xlsx-Table_3b-DMR_NSMC_vs_PBMC-BMMC-Unnamed_1
Caption: DMRs between neointimal cells and residential VSMCs, 69 DMRs between neointimal cells and BMMC/PBMC (**Supplementary Table 3**)

Genes (358): FARP1, CTBP2, MOCS2, PRSS16, KCNMB1, ELAC1, FAM204A, LDHB, SAMD3, FAF1, DHX38, ZBTB35, GHSR, OSCAR, WSCD1, RIPK2, CAP1, ARHGAP21, CDK5RAP3, GAD2, DMAP1, SMPD3, PPM1D, PLXND1, FOXD1, NDFIP1, CNTN5, SESN3, PITPNB, ADRA2C, SRD5A3, ARPP21, CTNNB1, DEPDC1B, HSD17B7, HCFC1, TTLL12, TTC9B, IARS1, GPR83, KBTBD8, LITAF, P4HB, MRPL14, TMUB1, ACBD5, ENPP4, BCAS2, LEPROT, UVSSA, ADAMTS10, SCN10A, SPESP1, WASHC1, EFCC1, PRKD1, NUDT12, APOBEC4, PWWP2B, STK35, AMZ1, TMEM17, NREP, GRIK4, PLEKHB2, TRIM71, TMBIM1, TRPC7, SLCO3A1, PDXK, SLA2, SLC25A38, DMRTB1, GUCA2A, BTG1, TNN, ST8SIA4, NOSTRIN, TENT2, TEKT3, CLMP, GLMP, CCER1, NR1I2, GLMN, DUSP1, PADI4, RWDD1, ALS2, MTERF4, FXYD1, HSPA8, CSTF2T, LAPTM5, ZAR1, ARHGDIA, ETFB, CCDC175, CHRAC1, TMOD1, PLEKHF2, CHD2, SERTAD2, TBX18, ZNF322, PLAC8, WSB2, FERMT2, ABCC12, SHISA7, CCIN, NUDT3, NGF, CRYGN, XKR9, PLIN1, DAPK1, GRB14, VTN, SLC1A4, PER1, RASA3, C1QL2, SPOCK2, GALNTL5, SYT8, C15orf61, SMOC1, PDE6A, SPOPL, CPNE5, MAGEB3, CNTNAP1, SERPINB8, RUNX1, SULT2A1, TMEM130, SBF1, ACP3, NDUFA8, IRX4, RNF144A, NUDT4, MAP1B, DIS3L2, KIF21B, CD47, RASSF8, PSMD14, CEACAM1, PTPRG, NFIC, ELOVL4, RND1, PHACTR2, CABS1, HEY1, ST8SIA1, ELF3, PIGY, POLH, HLX, NRG1, ABCC6, OPCML, ZNF414, NUDT14, MYL9, RAB32, PARD6B, MAFG, SPRED3, GABRD, SLC30A10, KCNK13, SLC29A3, MRPS23, RCAN2, CHCHD2, NXN, CDK2AP1, SEC13, SLC7A11, HIGD1A, EDN3, UQCC4, CEP120, PLS3, MKLN1, SLC25A28, RXRG, TUBA3E, ESRRG, OPTC, PEX11G, ADRA2A, DACT2, LIN28A, CDC50B, ITGB6, CTSK, MRPL36, CLDN10, FBLN1, LIFR, EGFL6, ARHGEF16, GALNT4, NKD1, REV3L, AK4, PPP4R2, SLC15A5, DNAJC12, AMOTL2, ZFP2, MCOLN2, PIGK, BID, NEUROG1, C1orf21, PLA2G2F, NAB1, TRPA1, EIF4G2, GALNT6, LRRC8D, UPK3BL1, EPM2A, DAZ2, FBXO30, IL5, HSPA5, TMEM132B, SHISA3, PRX, SLC9A1, TANC1, TEX26, TAS1R1, RUNX3, ZNF217, NFYB, TFDP2, H3C6, FOXO3, HLA-DQB1, PTP4A3, MYADM, TBX3, LLPH, LEMD3, KANK2, HTR1D, LENG8, ST6GAL2, SPHKAP, SPTLC1, CSTB, CREB3L1, CXCR4, MB21D2, C1QB, LIMS1, EDDM3B, CIMIP1, TRA2B, BHLHE22, ZBTB44, C1QTNF9B, HMGCR, HCAR1, WDR35, FTSJ3, HTATIP2, STOM, FABP1, TMTC3, IGSF6, CAPN12, FRAT1, CIMAP1C, GABRG1, LHFPL5, LOXL1, DLAT, GRM3, RAB11FIP4, CLIC6, SAMM50, MFAP5, TNIP1, DOCK9, PCK2, RPS24, TBCA, SDK2, ACSS1, ACOX1, SMPDL3A, PRDM4, CDS1, FBN1, NACA, UHRF2, PPP3R2, WDR3, CLTC, BOLA3, KLHDC9, PLEKHG1, ANKRD44, FST, NRBP1, EFCAB9, AMPH, FOSL2, NUPR1, KLHL31, DCAKD, PTPRR, C1orf52, EFHC1, GFOD1, MICOS10, MAB21L3, SLC6A3, NEFL, UPP1, TMEM86A, VPS4A, HES1, ACRBP, CCN2, STXBP5, BTAF1, DBNDD1, SPX, FLT3, PDPK1, CFAP126, TTLL2, LZTS1, PLA2G7, SIX2, IL12A, TWIST2, SLC30A1, RGS3, RUNX2, NPM1, CRIP1, SELE, TREM1, EMB, GORASP2, UXS1, ANKRD6
Column: NIHMS796171-supplement-Suppl_Table_5.xlsx-Table_5-DMR_NSMC_vs_RSMC_uniq-Unnamed_1
Caption: found in the DMRs unique to the comparison between neointimal cells and residential VSMCs (**Supplementary Table 5**)

Paper: PMC5110257
